Paper: PMC12030972
Source: Rummagene, which extracts columns of genes from supplementary tables. Genes are given as human symbols even where the study used another organism, and not in the table's order.

Column: viruses-17-00527.nxml-Table_3-Designation; viruses-17-00527.nxml-Table_4-Subpopulation
Genes (9): SP1 SP7 SP6 SP8 SP4 SP2 SP3 SP9 SP5
